Gene lists read by software from the paper's tables and supplementary files (Rummagene). Names were converted to human gene symbols, whatever the organism studied; row order is not kept.

Genes (10): TNFRSF9, LAMP1, HAVCR2, NCAM1, TIGIT, PTPRC, B3GAT1, CD69, CD38, CD8A
Column: BLOODA_ADV-2024-013212-mmc1.pdf-2-HLA-DR

Paper: PMC11321322
